Gene lists read by software from the paper's tables and supplementary files (Rummagene). Names were converted to human gene symbols, whatever the organism studied; row order is not kept.

Genes (5): CHRNB1 EIF2S3 EPAS1 HLA-DRA NHERF2
Column: v1.xml-Table_1-Gene

Paper: PMC9007832
